Paper: PMC3659826
Gene lists read by software from the paper's tables and supplementary files (Rummagene). Names were converted to human gene symbols, whatever the organism studied; row order is not kept.

Column: v1.xml-Table_2-Gene_symbol
Genes (17): SERPING1, PI3, SERPINB7, COL6A2, COL13A1, RECK, TULP3, EFEMP2, FBLN7, BGN, NTN4, SPARC, ECM1, TIMP1, SDC1, GSN, WNT5B
